Paper: PMC10610159
Source: Rummagene, which extracts columns of genes from supplementary tables. Genes are given as human symbols even where the study used another organism, and not in the table's order.

Column: pharmaceutics-15-02375.nxml--Formula_No
Caption: The thickness of the prepared films ranged between 70 µm and 190 µm (**Table 4**)  The results of the Plackett–Burman screening design of breaking hardness (BH), mucoadhesivity (MA), thickness, and moisture content (MC)F1F2F3F4F5F6F7F8
Genes (6): F8, ATP5PF, F7, F5, F2, F3
